Paper: PMC3382165
Source: Rummagene, which extracts columns of genes from supplementary tables. Genes are given as human symbols even where the study used another organism, and not in the table's order.

Column: pone.0039426.s002.docx-0-Symbol
Caption: respect to control (untreated cells) by 2D PAGE and ESI-MS/MS analysis (Fig. 2 and **Table S1**)  Differentially regulated proteins identified by 2D PAGE and ESI-MS/MS analysis. (DOCX)  Click here for additional data file
Genes (14): ACTG1, NACA, ENO1, TPM4, VIM, TPI1, PARK7, RPS27A, CALR, YWHAZ, NPM1, PDIA3, HSPA1A, PCBP1
